Paper: PMC6420765 (part 5 of 8)
Gene lists read by software from the paper's tables and supplementary files (Rummagene). Names were converted to human gene symbols, whatever the organism studied; row order is not kept.

Column: 12864_2019_5550_MOESM3_ESM.xlsx-P_D0_vs_D1-gene_id_x
Genes (2370): NEURL1B, CIMIP5, PHGDH, ROR2, ATF5, SERGEF, QTRT1, CR1L, BSN, CNDP2, TLE2, ASL, CMBL, SH3BP5, CNIH3, MT2A, ZNF585A, FGF11, ASB9, TFPI, TPCN2, TMC6, NIPSNAP2, KCTD17, RRM2B, CD33, CEP290, LAMP5, ARHGEF37, PSTK, NEBL, SPRED2, CALML4, HSD17B6, EDN1, PIPOX, OGFR, NQO1, NABP2, MANSC1, ZNF90, RPL35, VPS13C, B4GALT7, AQP5, NOX4, CCNB1IP1, RPS21, KLK5, SNRNP25, GSG1, FOXM1, PGAP1, SLC30A1, PLIN3, ZNF648, MYCBPAP, ZNF548, CCDC146, RRP9, MAP4K3, CEMIP, ISG20, DLGAP3, THRB, ERF, MOB3A, DDX17, DDX56, SLC25A18, MYCN, TTLL11, BTAF1, ZNF334, GGPS1, IDI1, HRC, TUBA4B, MLLT1, DNAJC5, SSBP4, UROD, OLFML2A, CYGB, RORC, RTL9, RRP36, GJC3, ACHE, JPH4, CCL26, CAPN13, PRUNE2, PGAP6, TPM1, OGFRL1, SLC35A5, NOAZFP, CD46, MEA1, PTGES2, FLVCR1, LARGE2, SPIB, CLDN9, TMEM229B, HPDL, HIF3A, LGI4, CHRNB2, ATP8A1, SNAPC3, FLVCR2, TLN1, ZNF512, TK1, MGAT4B, CNTN2, A1CF, REM2, MIB1, ZNF331, SEZ6, TNKS, COTL1, ARID3A, AMZ1, PARD6B, PSMC3, MSMO1, RIMS3, VGLL4, S100A6, CDC14B, MOB1B, ADPRHL1, USP6, PLA2R1, HTRA1, ZKSCAN1, PECAM1, TMPRSS13, SLC16A3, RAI1, BTK, PIGW, NUFIP2, MINAR1, CYP3A5, CNTN1, TTC17, ZNF76, PEAR1, PLEKHA6, RFXANK, CNTNAP3, SYNDIG1, CDHR3, CHST9, KIF19, FUT1, ICE2, KCNJ8, RILPL2, NOL6, EMILIN1, KATNAL2, TERF1, GFPT2, ACSS2, ATL3, PYGL, NCOA3, GUCA1B, PABPC1L, TSNAXIP1, PKIG, LMNA, BAIAP3, KMT2D, VN1R1, GSG1L, PPP2R3A, RASA2, VTN, ARRDC4, FLRT1, GNA12, WNT8B, TLDC2, PLAG1, PGGT1B, APLNR, SEMA6D, DDX39A, GFY, DNHD1, NIPSNAP1, CBFA2T3, ANXA1, EFCAB6, MYO5A, COL3A1, GTF2F1, ELOF1, STX16, TPRG1L, FOSL2, TCIM, SDF2L1, B3GALT1, SOX9, GNB2, AGBL4, GLT1D1, RNF125, SH2D3C, BTN3A2, A2M, CAMK1G, CLUH, SPTBN2, SMAD4, THBD, KEL, USO1, GAD1, SLC38A5, KCND2, CTXN1, CKB, TP53I11, MEX3B, SLC17A7, SLC51A, CFAP46, NMRK2, BTC, RAB13, MALRD1, IL32, DNAJC15, SELENOV, PRKCB, ANKRD29, OSCP1, ATP6V0D1, ADORA1, LAMB2, MED15, C1orf21, ENDOD1, WDR4, CLPTM1L, EDNRB, ENPEP, CLSTN3, ZNF142, FGF19, RFLNB, MFAP4, MOXD1, ATP6V0E1, SLC35F3, TMSB15B, SCN3B, PIERCE1, CDH23, ARRDC3, DAB2, DENND11, PLXNB2, PKLR, PELI1, PRODH, ATP1A2, ANO5, SPHK1, POLR1A, CAMK2N2, KLHL36, KCP, PPP1R17, LYPD5, ACOT7, MCC, ANKRD18B, KCNG3, TPM3, AHNAK2, MFSD2B, IFT22, DOCK3, GLMP, OBI1, TBC1D23, BTBD6, BBS9, SLC25A36, TEF, PDPN, JAKMIP1, PRKAR1B, HGH1, DYM, ANO4, ARHGEF16, FJX1, SLC2A1, PLXNA4, NPC1L1, GRPR, SLC4A7, SUGP2, RUNDC3B, SDSL, EIF2S3, SAMD8, LY6G5C, EVX1, PODXL, ATP1B3, UNC13B, ABCA1, PES1, SLC9A1, S1PR1, SP6, H2AC11, FAT4, GRPEL2, RWDD2B, GATA3, UCP2, EMP1, RNASET2, C1QTNF6, PCLAF, P4HA1, TRAPPC2L, ZNF512B, MINDY2, SYT6, HNRNPA3, GUCY2C, RNF25, TMEM35A, STAP2, ST14, SYNPR, GJA4, KDM4C, AGPAT2, CYRIA, TEX261, ADGRG1, DAPK3, MAPK8IP2, SOCS3, PPP1R14B, MUC12, TPD52, H2BC9, ARHGEF1, ANKRD6, CSKMT, CETN3, SHMT2, SMS, MORN2, CALCA, SERPINB4, RASEF, CARD10, CREBBP, MYOF, MYL6, TIE1, ARF3, RBM20, SOCS4, ZNRD2, RENBP, SYT1, MATN2, S100B, IHH, SEPHS1, CHCHD5, SNX2, MCOLN1, UPK2, GCNT2, AKR1B10, MOB1A, IFI16, SOX17, OCRL, ANKRD33, CHML, NTS, TMEM86A, ZNF44, TMEM205, PAQR3, IL15, ACTL8, TLR3, NECAP2, DCPH1, MORN3, LOXHD1, PWWP2A, HLTF, MRPL1, SMARCA4, HRK, PLCB4, MAP7D1, SCAF1, BST1, ALDH1L2, LRFN5, IGDCC4, GFUS, AFF3, MPPED2, FOXD1, BRD8, SHISA3, KCNC4, NR6A1, FOXI3, KIF6, UPF1, FAM228B, CCL22, TSSC4, PPP1CA, INKA2, TRIO, HNMT, ATPAF1, TRIM8, LAMB3, SPAAR, PDZD4, WNT3, CTSD, STARD8, HSPBP1, YARS1, COMMD9, RELL2, USB1, RGS5, ZC3H12B, INPP5D, NME1, GPR143, COL4A2, PYCR3, KPNA5, SLC4A3, COQ4, MRPL11, SEMA3D, HEYL, ZNF385D, SALL4, EPHA2, CCDC92, PTPRH, IPO4, FAM89A, TRMT11, PXN, LAMA4, FGB, CH25H, EIF6, OAS3, BAG3, SEPTIN9, PRRG4, DUS3L, MAN2A1, CRYGD, SDC1, IKBKE, PYY, TM4SF1, ENTPD6, DRAM2, GPX2, KLHL4, TAGLN2, GDA, ODC1, PHLDA2, DTYMK, LMAN1, ST6GALNAC5, ATF4, MAGI2, NEGR1, TNS4, IZUMO2, ITGA5, CCND1, PLA2G12B, DUSP6, CGGBP1, VGF, ITGB1BP2, BCAT1, MRAP2, BMP5, MANBA, PDE3A, CLPTM1, G6PC3, TFDP1, CDC42EP3, HIPK1, SLC26A7, CSMD1, PSKH1, OGT, GNPTAB, TMEM68, APBB3, CYB561A3, CCDC180, DEPDC4, MAEA, ZNF770, MSX1, JADE1, LHX1, ENHO, SNRPC, DNAJC6, CLCF1, CTNS, ZNF362, MYO7A, ANKRD10, GLB1L3, TRRAP, SLFN12, ANPEP, ADRA2A, DBNL, CDHR1, ZC3H11A, FGF2, HHIPL1, NRN1, RAB12, SNRPN, NDUFB10, DTX1, CRELD2, APOB, PAFAH1B3, NACAD, TMEM177, PRKN, PRRG1, ATAD3B, CRYL1, RPS5, TMEM250, RPRD1A, SEMA3G, RAB31, FOXN3, SLC9B2, NELL2, PLAC1, TNNC1, CHCHD2, MYOM1, KCTD7, JAK3, ZSWIM8, STS, XPOT, OLFM1, PIGQ, DAGLA, SMAD5, RRAS2, LHX4, PYM1, PAQR8, RBM42, COMMD7, ELAC1, CHMP1A, E2F4, GYPC, FOS, OAF, MAB21L4, APOA2, CPLX2, AQP4, MBLAC1, LRRC4, ZBTB21, MCTP1, BZW1, MYORG, MKX, LRP3, POLR3D, GPX8, RASSF10, ZFAND6, CCDC71, GADD45GIP1, COX6B2, H2BC12, MTFR1, SUN2, ARMH4, NCAPH2, RPL39L, ADRA1A, ANKRD31, ISM2, DUSP4, HEPH, PCDHB5, AFP, UCKL1, LONRF1, SIRT1, UBXN10, UHRF1, TROAP, ARID5B, S100Z, DHTKD1, SF3B4, MYL4, MCOLN3, APBA3, VSTM1, SLC16A2, DLG1, GNG2, ELOVL5, ATP6V1G1, TUBA1B, SLC39A5, PCSK7, CDKN2B, MGARP, RSPO3, TSPAN2, SVIL, SP110, MXRA8, ELK4, GTSF1, PSD4, C12orf57, EIF4A2, FAT2, NHS, PFKM, HYAL3, AARD, ITIH5, MTSS2, EPHB3, LSR, SMPD4, GLYCTK, RAB17, CREM, GDPD2, SNX8, SFXN5, EIF4G1, ABHD17B, GIT1, PSME3, ESR2, NTSR1, SEL1L3, ELOA, SLCO2A1, RAB7B, SLC2A4RG, PAK3, RETREG2, AHCYL2, ZYG11B, SAFB2, ADGRG2, C9orf40, ITPR3, CD63, TOGARAM2, SLC38A10, ZBTB44, GNL1, KIT, USP45, AKAP7, SUDS3, ESRRG, AOC2, GAMT, ME2, TSKU, SCN9A, DPY19L2, ABCF3, LRP10, CHMP6, GJB2, ZNF593, ZNF160, EBF3, VLDLR, HS3ST3B1, FHDC1, GREB1L, JUN, FASTK, ITGAL, RAB3IL1, GBA1, LRRN1, UBE2QL1, BTN3A3, ALOX5, MYL6B, BRAF, UBL7, LUZP2, SLC2A4, GABBR2, BAG1, CRB3, PPFIA4, ARHGEF9, PTN, GHRHR, SZT2, MMP14, PRKCI, DNAH5, BEX2, IL1A, PBX1, IDO1, TUBA1C, SIN3B, DACT3, PTH1R, GAS2L3, INHBE, BRMS1, RBM44, MPDU1, SP5, TEX15, PCDH8, UPP1, KLK7, TP53, ADAMTS17, EGR2, ARPC1A, LRRC75A, SULF1, THOC5, ADAMTS9, SHISA7, TCEAL5, RPL36, KCNAB3, MYBBP1A, ELMO1, RNFT1, PGAP2, ZNF730, EIF3L, FEZ1, ANTKMT, TENT5C, CDC45, GBGT1, B3GALNT1, ATM, SH3BGRL3, EBI3, MCAM, FRMPD4, VILL, ZYG11A, MSANTD4, CLCN7, RHOT1, GREM2, SH3GL1, TBX3, BMPER, CDC37, CFAP251, SLC66A1, MAPK12, PTPRN2, CIRBP, IVNS1ABP, TMEM109, ADARB2, TMEM115, MCHR1, CRLF1, TRPV2, SYN3, ADAM19, BBS2, SEC11C, LTA4H, AGO2, ZFP14, PTX3, GYG2, AP2M1, TCEAL7, SAMD15, FAM20A, BICD1, NIBAN2, CCNA1, ECM1, AMDHD2, ERG, INPP4B, PABIR3, TRIM25, CACNB4, KYAT1, CAPN6, IPO7, PEX26, DSCAM, RAMP1, PNMA6A, CXorf38, HACE1, TRHDE, OXGR1, PFN1, MT1G, CNPPD1, NAA10, MAFB, FBXW5, TMEM208, MTX3, ABT1, STAT6, LGALS2, IGSF11, PDE8B, FGFRL1, ERBB3, ADA2, ABCB7, GPRIN1, XKR4, STOM, BCOR, DEGS1, COL7A1, NID2, CCDC110, GALNT3, TGM2, BRSK2, MKRN1, GPR3, MCM5, CX3CL1, TFAP2C, MYBL2, GRB10, PSORS1C2, AMHR2, ARHGEF10, RHOH, PTGR3, ZNF805, LPIN1, NCDN, ADCY8, TNFRSF10B, BAP1, RASL11B, DUSP8, FCSK, NDST3, SPOCK1, GSDME, BEND6, HAUS6, IL11, AIFM2, EZH2, GABRA2, GRN, KLK13, RPLP1, FBLN2, DPPA3, ARMC6, HMOX2, KATNB1, PKD1L1, CAVIN3, BOD1, CLBA1, HMGA1, GPATCH2L, CAMK1D, STX1A, ELOB, LRRC3, GREM1, TMEM179, SREBF1, IGFBP5, FAM193A, SLC25A39, CHRNA9, GPR50, GPD1, TMEM263, LGALS1, CHRNA7, CREB5, SFN, ZNF688, ALYREF, GUK1, WDFY1, BEND4, NAGLU, SLC6A8, DOLK, THEM4, S100A10, TONSL, IFITM1, LDLRAD4, FNDC3B, RPH3AL, SULT1A2, THEM6, RBM38, POLI, GPSM1, FRMD4A, TNFSF13, PCSK9, LIMD2, PPIC, TOMM5, EPB41L4B, PLAU, GPR55, PDCD1, TSPAN31, GLTP, PIP5K1C, MAP1LC3C, MT1H, ATP5ME, MYL7, FAU, MGAT5B, PNRC1, H1-10, SEPTIN6, ETFA, PRSS22, FIGN, ROGDI, EIF4A3, ITGA10, TCEAL9, TRIM38, TLR6, SPP1, LSS, POLR3G, CSTF2, RPL19, HPX, TMEM47, TMEM170A, RASGEF1B, TENM2, KLK6, HSPA5, EEF1A1, TEAD2, HSD17B4, ITPR2, ZNF250, SCN4B, WNT5B, CD200, FGFBP3, PSMA7, TMSB15A, RASSF4, SLIRP, HYAL2, JAM2, FEN1, IGF2R, PLB1, TLR4, AURKAIP1, ALPG, MFSD1, SRGAP3, GSTA2, CAB39L, JOSD2, TMEM245, SERINC5, XKR5, SNAPC4, BCL7B, CRLF3, LITAF, MLLT3, PRKX, ZNF335, NOC2L, MATN4, CDC42EP2, FAM171A2, PPP1R3F, CALCRL, RUMY3, PRKAA2, XPO6, COL17A1, APOBEC3B, CLIC1, CST4, EMC10, CXXC1, CDKL2, PCCA, QKI, ARHGAP24, NCLN, BORCS6, ORAI2, BCL2L12, MICAL2, FTH1, TRIM17, R3HCC1, ZDBF2, TMEM151B, C1QTNF2, GNA14, PLCD3, PHKA1, PLA2G4C, TMEM222, VASP, TVP23C, SRCAP, TCEAL6, FZD3, CYYR1, SCEL, TNFSF10, DUS1L, MCOLN2, TPM2, KLF2, RBPJ, CACNA1E, GNG11, ZFP2, MRPL21, CCDC74B, BLOC1S1, KIZ, AAMP, CCND2, FGF10, SHMT1, HES3, GATAD2A, PRRX2, GSTP1, FOXO3B, H1-2, STARD4, ATP1B2, PGBD5, HM13, BARX1, CLTA, CRIPTO3, FOXB1, MGLL, ATAD5, ISLR, SESN1, FARSA, SPATA33, GRK3, C1QTNF1, PHF19, EXPH5, ZNF285, CCDC80, BEST2, POLR2L, PPIL2, NDRG4, UQCC5, NR3C2, TIMP2, SCARB2, PLP1, CCN2, GPR153, CHP2, C2orf69, EEIG2, LRRC8A, RPS15, NDUFS4, STAG1, AKT1S1, RILP, PRDM1, SLC16A12, PLD1, LPO, LSAMP, FNDC10, FAM43A, MYLK3, DGKE, GUCY1B1, MYRIP, MIXL1, RIMBP2, CLTB, FES, KIFC3, PCNX3, SLC16A14, SERPINE1, CTBS, PITPNM2, MAPK10, CCDC169, TRPC5, TMEM151A, OSBPL1A, TMEM179B, SRM, AP2S1, CDKN2D, ERMP1, RIPOR2, CADM1, RIMS1, CAV1, CBX5, TBC1D8B, RBFOX1, PHRF1, ARL4C, ADGRG7, HPCAL1, EGR3, HNF1B, CD79A, BMERB1, SEMA6B, SAMHD1, BHMT, PLEK2, BIK, MLF1, SCAMP5, ACSL5, ARHGDIB, DGCR2, CEP20, RSPH4A, BSDC1, FARS2, CAST, ANGPT1, AGTPBP1, DNAJC30, TOX2, ASH2L, HCAR1, PAWR, PCK2, SRRT, CSTB, CDC42EP1, POLR3H, OTOGL, PAK1, PDGFA, SLC49A3, GASK1B, CRIPTO, GFRA2, HYCC1, TACSTD2, WDR90, FILIP1, C22orf39, KRT80, UGP2, WASHC4, AMDHD1, NELFCD, CMTM3, OPN1SW, KCNS1, ELAPOR1, TOLLIP, LAMP1, ZDHHC12, SYNE3, PAQR4, SERPINB8, MAP3K14, FIS1, SLC7A11, CTSE, UNC79, FAM169A, ZWINT, ENC1, LHFPL6, PDK3, MDGA1, BOLA3, IP6K1, CCDC88A, GRB7, QDPR, AP1S2, FUT9, RPP30, MFAP5, CANT1, ARL5B, TMOD1, TUBE1, DNER, CTSL, KRT19, BMPR1A, PGAM1, MEIS1, CHI3L1, BEX1, CD248, RASGRF2, NT5DC1, SHISA6, STMN3, PROK2, ATG2A, LRG1, ZNF358, C14orf132, YOD1, RPS20, WDR81, LRRN2, NME1-NME2, WSCD2, HRAS, LIMK1, AP5S1, ITGAX, RCN1, LINGO2, LMCD1, RBM19, ISX, FGFR1OP2, FBXO6, SLC66A2, C1GALT1, PKP1, NOC4L, ERICH5, SMOC2, LIPH, SPINK2, DACH2, GTF3C1, RFX1, MST1R, KIAA1671, MRPL55, BTBD19, GPR158, SGK1, GALE, ABCA5, MSR1, SH3RF3, AP4M1, SINHCAF, RUNDC3A, PKD2L1, PPP1R3C, FOLR1, RBM8A, TCF24, IL17RD, LGR5, MYO9B, PPARA, APLN, TRPC1, ATP6V0B, GPR87, DPP10, FDFT1, PDE4B, AP5Z1, EIF3D, GDAP1, MMP24, SPTBN5, TIMM8B, ZIC3, RND3, GMPR, LAT2, DNAJB9, ERBB4, PKDCC, MX1, C3orf70, GPBP1, DYRK1B, MYOCD, FGF4, COL25A1, MDK, LDB3, HAS2, C6orf52, DMXL1, NES, RBL2, ACACA, INAVA, TMEM14B, ITGA3, ANKRD1, TOMM40, NOTCH4, SLC35A1, CEACAM1, PHYH, LYPLA2, METRN, SLITRK3, PODN, EDC4, UTS2, MACROH2A1, AMOTL1, ACOT11, EDA2R, DRD2, NKX1-2, ID1, CRYBB1, ST8SIA1, EFEMP1, EGFLAM, OSGEP, PTPN7, EPHX4, HHAT, IL4R, STK32A, GPBP1L1, EIF2S3B, PRKG2, EOMES, CDK4, PTAFR, PSME1, CRABP2, SLF2, DDX49, IGBP1, KCNJ2, TRIM47, LPAR6, SPECC1, IFIT2, SFPQ, WDR41, LYSMD3, SLC27A4, MTF2, CCDC120, RAC2, PPM1B, ARHGAP25, SELL, CFTR, EMILIN2, FIG4, HIBADH, FMOD, PDYN, ACOT2, TBC1D9, CEBPZOS, CHN2, DCP2, DUSP26, TARS1, CXCL14, ZNF488, PDLIM1, USP32, TET1, TFF1, CLIC4, CCDC141, NANOG, LRRC9, ZBED8, NEU1, MMRN2, UBL3, IL12RB2, PPIL6, RANGAP1, NFASC, EMX1, SCG2, ZNF699, NGB, APH1B, CADPS2, DCAF17, PSAT1, KIF1C, LRATD2, XG, EDF1, MGST2, OSBP2, LRP8, ATP13A1, PFKP, ZNF121, KBTBD11, ABI3, WDR45, HEXIM1, HCFC1, RSPO4, SCG5, PAPPA, PRCP, CER1, VSTM2L, SPRN, KLHL15, LCP1, MTHFD2, DDAH2, LRIG3, SYP, ARMCX2, TSHZ3, SNAP91, IL17RE, ALDH6A1, PYGM, ZNHIT2, GAS2L1, CLCA1, ZNF584, COMMD4, MAST4, TOX, NSUN7, QPCT, SIPA1L3, NUBP2, ZDHHC16, F2RL2, PROX1, SNCAIP, BRWD3, IGSF21, FURIN, GLCCI1, SLC30A2, ADAMTS15, ARHGAP1, P3H2, MED14, SLC1A3, MYLIP, CFDP1, TTC29, RAB3IP, SAMD4A, MARCKSL1, MTA3, UBALD1, IL17D, RPL17, MEGF11, ACTN1, TNS2, AMBRA1, ACAA1, H2AX, ARHGDIG, ERVH48-1, AGPAT3, CALD1, EMC6, CBR3, THAP2, LACC1, KLF11, CDK2AP2, CAMK1, INSM1, SWSAP1, LCORL, KLF6, LBH, KCNF1, SH3GL2, CDO1, C3, CSRP1, TRPC4, GPATCH3, NUTM1, SLITRK5, ZFYVE26, SIVA1, BDNF, GRM4, CCNG1, GJB1, IGFBP6, MOGAT3, PRSS12, CASQ1, EGFL6, DPPA5, TPK1, ADAM22, APOE, CPD, TECTA, FAM162B, CEP89, CCR7, FMO5, KCNIP2, ATF3, POLR3GL, MRTFB, PPP1R12B, OSGEPL1, ARHGAP40, PDGFRB, TRPV6, EXOSC4, STC2, UBE2V1, LGR4, CD53, C2orf80, SLC5A3, PDGFB, PIANP, UGCG, MED22, RIC8A, DNAH1, NLRC5, ANKRD53, KCNT2, MASP1, DNAJB14, CDH6, MSRB1, PKP3, TRIM4, SHC3, SULT1C4, TCEA3, ACTN4, KIAA1191, CTDSP1, TXNDC17, ZCCHC18, SYTL2, LAD1, RPS6KB2, PPP1R2, RCAN1, CD3D, TMPRSS11E, FRY, TCTA, SP140, PHC2, ADAP1, ABHD11, ALOX12, PLAT, MYL5, CDH2, ZNF853, RDM1, TCF15, ESYT1, NCOA5, TNFRSF12A, NME5, IQCB1, AKR1C3, TYRO3, MYEF2, BCAP31, PRKCA, LAMTOR1, BORCS8, ABTB1, SNF8, DGCR6L, BCL9L, SLC7A5, ZNF382, LCP2, ZC3H6, RPS6KA2, CNMD, ZNF391, LILRB5, SLC24A2, LIPG, DTNA, SDK2, SQLE, LDB2, ADGRF3, CXXC5, SLC25A45, VANGL1, CFAP44, ARHGEF25, ATP5F1D, GATM, ARL17B, ATP5F1E, LASP1, TRPA1, RAB36, PLEKHA1, TUNAR, HCK, LPIN3, PSTPIP2, BAHCC1, ASNS, HABP2, BRI3, WNK4, INPP5K, EXOC8, TGIF2, GNPDA1, CYP2R1, TSC22D4, HLA-DOA, ZNF316, TMEM94, ARPC4, URM1, C10orf105, SAMD3, RNF38, DIO3, CDKL5, CREG2, CBX6, UBN2, MAPK13, COQ5, HDAC7, S100A16, ANOS1, FGFR2, CRIP2, UTP14A, BBOF1, FEM1B, ITGA9, PI15, DUSP5, SNCA, ADAM28, CHLSN, DDIT4L, RGN, SLC25A22, RBM3, ASXL1, PPDPF, RUMY4, SEC61B, DAZL, C18orf54, PTCHD1, CHIC1, MTTP, REPS2, COPS7A, RXRA, C12orf75, SATB1, UBE2G1, TNNT2, CORO1A, DNAJC22, TXNIP, DDR1, ACYP1, C19orf53, CLDN7, VSTM2B, MELK, AIFM3, FGF17, NACC1, GRIA4, EIF5A, NDNF, EMP3, DOK3, GALNT9, NRIP1, ALPK3, ISM1, DENND2B, FAM222A, FZD6, MRRF, ARID5A, LFNG, FOXP2, TEKT2, ZMIZ1, AMOT, TNFAIP2, AIG1, OVGP1, COL8A1, TDRD5, VPS28, PITX1, VWF, MICALL1, DAXX, SPIN4, KBTBD6, TNFRSF11B, LGALS8, TRIP6, CENATAC, SRRM1, KIAA1958, SPATA12, CST2, CCDC122, FSCN1, STUM, ZNF165, TRDN, SUCLG2, DAAM2, ABCB8, MEDAG, ZFP36L2, GTF3C6, COL13A1, FBXO48, RCSD1, ASGR2, VAT1L, IL2RG, CDK2AP1, SLC35A4, NMRAL1, NPPB, DYRK2, ACOX2, PIK3CB, TMEM184A, RAPGEF5, DHRS2, USP28, EIF4B, MCF2L2, CDK6, ARHGDIA, NEK6, FRMD5, FLNC, ATP6V1C1, ADGRL4, TMT1B, CSPG4, TCP10L, GLIPR1L1, MVB12B, TUBB4B, ABI2, HPS3, AEBP2, UAP1L1, CADPS, DPF1, MEPCE, PPP1R15B, TMEM154, F2, RHOC, MYO1F, HERC2, GDPD5, CLN3, MAPKAP1, CSDC2, CEP15, CNIH2, RALGPS1, CASP3, NDRG1, PHYHD1, PNMA3, KCNV1, VWDE, WIPI2, TAGLN, SLC6A16, PSMB10, CD55, CUEDC1, CA8, TMEM59L, STEAP3, SYNPO, CST1, TIPARP, SPON1, EPHB6, IFIT1, SURF2, RELT, SYCE2, SUSD5, MAPT, TMC8, CA11, ATP2A3, SLC43A2, MAPK3, CFAP97, LEMD1, LEPR, LRAT, ZBTB37, HPGD, ST8SIA6, SEZ6L, TRIB1, SOX4, CHGB, SYN1, PTAR1, KCNE5, CDKN1A, GPS1, GLDN, ZNF185, FOXA2, CRHBP, CYREN, TMSB10, H3C10, FBXL6, MEIS2, SEPHS2, EXTL3, CXCL16, CALCOCO2, XYLB, PLXNA2, GALNT17, HMOX1, LRRTM3, ANXA5, SUPT20HL2, FSHR, GJB3, LEFTY1, ZC3H4, ASS1, DSC3, DIPK1A, LYSMD4, CARD11, CIZ1, S100A11, DLGAP1, APOA1, RAB33A, ARHGAP42, FGF1, PPP4R1, CCNE1, USP18, PLEC, TWIST1, SEMG1, MCM2, TMEM170B, TNFRSF11A, LGALS12, GET3, SPATA13, CCSAP, CD79B, SYDE2, PYCR2, ZNF281, MRGPRF, PGM1, RPL22L1, OCIAD2, E4F1, SOX21, ZNF83, HNRNPM, IFT80, PSMC4, KLHL23, APELA, CFAP92, PANK3, ADAT2, TIMP1, ONECUT2, GSN, HELLS, IL23A, DGKH, LIG1, NFKBID, DLK1, SH2D3A, INO80E, SLC2A13, TIMM13, H4C16, SLITRK4, AP3S2, TUBB3, B4GALT1, STEAP2, UBALD2, EME2, HTR7, SFXN4, ADGRB1, C19orf47, CHGA, SLC44A3, BEX3, MAOA, C11orf71, PPIB, LURAP1L, TPBGL, CPO, NAGPA, TEK, SUPT6H, BACE2, ABHD16A, SLC39A8, SLC6A19, TRAF5, SLC35H1, GATA6, PUS1, GLS, STK11IP, ANXA2, ESPL1, NMNAT2, TSR3, RNASEL, SERP2, HES2, GJB5, NCOR2, KIAA0040, SCARA3, IRAK1, KLHDC7A, ULBP1, PLPP2, DACT1, SH3RF2, ENG, NR1D2, VASH2, SPDYE3, FOXA1, IGIP, FAT3, MYO18B, COL9A2, CLTRN, TSPAN11, ANXA3, PARP3, AZIN2, SOX15, PPM1J, DDB2, INMT, CHEK2, ALDOC, SLC46A1, THBS1, NETO2, LHPP, BDKRB2, ACSM3, LBHD1, HRH3, TBKBP1, EDIL3, MATCAP2, IL2RB, PPL, ZNF407, LRRN4, SPRY1, ZDHHC23, SLC7A7, U2AF2, TMUB1, RTL5, MB, ACTN3, CRYBA4, CFL1, GIPC1, KCNJ6, GSDMB, RPUSD1, ZNF664, MITF, CSRNP3, RABGAP1L, SUPT5H, USP44, PHEX, WFDC2, DCTPP1, MT1E, UFM1, VPS18, TMEM158, ZMAT3, ARHGAP30, NRP2, ABHD2, CNR1, ANKRD52, EBNA1BP2, TXNL4A, STEAP1, CALHM5, PAG1, ZYX, AK5, ITPRID1, RESF1, SERF2, SPATS2L, PHC1, IL17RC, JADE2, TBC1D9B, OLIG3, GNG3, DYNC2I2, EPS15, ANAPC16, STARD5, COMMD5, SPATA18, ENTPD3, C1orf94, GJB4, APOA4, FGA, IER3, MCRIP1, IRX2, DKK1, BCL7C, GNA15, PEPD, PRPF19, LCN15, PRTG, ZNF652, FOXJ1, THBS4, GUCY1A2, WDR6, ADHFE1, MDH1B, RIN3, ZP3, GPSM3, RNF208, RRP7A, CRYAB, CARS1, CDH8, WNT9A, ZNF775, PLAUR, DBN1, SSNA1, SPTSSB, FBP1, FOXQ1, CLN6, TRIM22, GABRB3, MACIR, PEX10, RPS27L, SIRT6, UGT8, SIT1, NAV3, CTCFL, TMPRSS2, COPG2, CTF1, FAN1, NECTIN1, IMPDH2, NOP10, SLC38A4, GPRC5A, CASP8, KIF24, LTBR, NEFL, COLEC12, KDM2B, FTL, PRDM14, PDE1B, NAALAD2, PARP14, EGR1, NIN, TMEM123, GARIN1B, JUP, ARFGAP3, TXNRD2, FCRL5, SOX3, CHAC1, CAPN2, NPM2, ADI1, PHLDA1, ADRM1, PIH1D2, PPM1L, MOK, TUBB2A, PLD5, ADAM23, SPN, TEKT3, SNRNP48, ROBO1, ZFHX4, LPIN2, CTSA, USP9X, POT1, LOX, RPP25, NXPH4, PCYOX1, ELAPOR2, FBXW11, GATA4, SMYD2, TAFA4, LIMS2, MMP19, AASS, SORBS2, IFRD2, BHLHE40, LMO3, INSIG1, SLC6A6, EID3, AQP3, NKAPL, ZDHHC6, SERBP1, AUP1, H4C9, UPK3B, CAPNS1, HDAC9, NDUFB7, SYT4, CCDC57, EPPK1, LRRC3B, CC2D1B, CD36, SQSTM1, SATB2, SPTBN1, ADAMTSL1, MEIOB, CDYL, CEP170B, ZNF483, RBM46, FLT1, NAT2, CXCR4, MGAT4C, SLC38A7, NOS2, MYC, CLDN4, LPAR3, TACC3, THSD7A, TMEM74B, TMEM63A, H3-5, ACP2, MEMO1, SDC3, CYP39A1, SLC6A15, NIPSNAP3A, RBPMS, DSE, USH1C, SMOX, ENY2, CD2BP2, RGL1, BABAM1, IFIT3, AADACL3, TNRC18, DLK2, DPYSL3, GARNL3, MSI2, KRT18, ST8SIA4, ZNF431, ZNF493, KIF26B, PDLIM7, DPPA4, CCDC74A, ZMIZ2, DRD3, ACKR3, GRIN2D, HSD17B10, RNF187, ARHGAP4, RHOB, ANKRD33B, NPTX1, TP53I3, KRT8, ARK2C, DMTN, RRAGC, ABLIM3, IGF2BP2, SHISA2, TGFB1, RAB9B, MPZL2, BCL2L1, HNRNPU, NDST1, APOC1, FUOM, PRR16, MFAP3L, POPDC1, SSTR1, NAA38, NTNG1, TDRP

Column: 12864_2019_5550_MOESM5_ESM.xlsx-D0_vs_D1-Unnamed_1
Caption: comparison between each differentiation time-point and the preceding time-point, considering an overall FDR ≤ 0.0**5**  Polysome-bound vs. ribosome-free analysis. (XLSX 41 kb)
Genes (48): KCNF1, CORO1A, H2BC12, MT1E, NPPB, SFN, CSRP1, EMC6, FOXJ1, TFF1, MT2A, H2BC9, DUSP4, DUSP6, APOA1, IL23A, TNFAIP2, CRLF1, CH25H, HRAS, DKK1, CTXN1, NPTX1, APOA2, MT1H, AMDHD2, HPGD, LHX1, APOA4, ODC1, CDC42EP1, GNG3, CLDN4, IER3, FOXQ1, SP5, APLNR, ANKRD1, RHOB, RTL5, EMP3, SEMG1, LCN15, GJA4, IGFBP6, DIO3, KCNS1, MCHR1

Column: 12864_2019_5550_MOESM5_ESM.xlsx-D0_vs_D1-Unnamed_2
Caption: comparison between each differentiation time-point and the preceding time-point, considering an overall FDR ≤ 0.0**5**  Polysome-bound vs. ribosome-free analysis. (XLSX 41 kb)
Genes (5): SERPINE1, ARRDC3, EOMES, VGF, ANXA1

Column: 12864_2019_5550_MOESM5_ESM.xlsx-D0_vs_D1-Unnamed_4
Caption: comparison between each differentiation time-point and the preceding time-point, considering an overall FDR ≤ 0.0**5**  Polysome-bound vs. ribosome-free analysis. (XLSX 41 kb)
Genes (7): PLP1, INSM1, KCNG3, ARRDC4, EGR3, FOS, IDO1

Column: 12864_2019_5550_MOESM5_ESM.xlsx-D1_vs_D4-Unnamed_1
Caption: comparison between each differentiation time-point and the preceding time-point, considering an overall FDR ≤ 0.0**5**  Polysome-bound vs. ribosome-free analysis. (XLSX 41 kb)
Genes (149): ADGRB2, ARHGEF25, DAB2, IGDCC3, OXER1, HHIPL2, COL5A1, ADAMTS10, ISL1, ATP8B3, MMP2, TNMD, PCDH10, RXRG, MLLT6, PPP1R3C, FZD1, AMER3, N4BP2L1, ZNF436, ALPK2, HEYL, DLL3, DOC2B, IGDCC4, ISLR, TFAP2A, SP8, LTBP4, AHDC1, FBN2, DLX3, S100A1, MRC2, PLXNA2, CCDC85B, VSTM2L, SSBP4, TRH, CERCAM, EFNB1, RBM24, NPY, COL6A1, WFIKKN1, LYNX1, PDGFRA, MN1, LRRC32, NICOL1, GATA3, EPHB3, ELN, PDGFRB, NCAN, LIX1, C3orf80, FGFR3, KLF1, VPS37D, POMC, GATA6, SOAT1, CER1, SP6, COL6A2, ADA, EMID1, CFC1B, DEFA6, RBP1, ZAP70, CHRD, COL2A1, PITX1, SMAD6, METRN, FOXL1, COLEC12, SIX1, KCNJ5, FOXF2, MZT2B, NTS, TMEM185A, FGG, MXRA8, CCKBR, MEIS3, WLS, HAPLN1, SOX17, JCAD, EVX1, IFI16, SHISA3, CRABP2, PCDH19, CRIP2, LCN15, MEDAG, LOX, RDH10, HOMEZ, MDFI, KCNG1, ID4, GLIPR2, ISYNA1, SEMA3G, KEL, LRRC55, PRTG, IGIP, PCED1A, ZNF503, FIGNL2, SLC16A3, FOXP4, NOTUM, NINL, MIB2, FLRT3, EFNA1, FAM78A, HPN, PPP1R17, ADAM11, RAB26, SERPINE2, KRT19, ASS1, CABP7, CTHRC1, CDH11, VASN, MGAT3, BAHCC1, EMILIN1, PLEKHB1, ZNF518B, FMOD, GBX2, GATA4, FZD10, HTRA1, DACT3, CDX1, THPO

Column: 12864_2019_5550_MOESM5_ESM.xlsx-D1_vs_D4-Unnamed_2
Caption: comparison between each differentiation time-point and the preceding time-point, considering an overall FDR ≤ 0.0**5**  Polysome-bound vs. ribosome-free analysis. (XLSX 41 kb)
Genes (100): TRIM17, TBX6, SHISAL2B, MESP1, SP5, WDR86, SALL1, ERICH2, CLDN3, HOXB2, GAS1, FZD2, NRGN, ADRB2, MACROH2A2, MIXL1, HEY1, PLA2G2A, CAMK2N1, MESP2, SNAI1, TMEM54, DLK1, CDX2, AMIGO2, GATA5, IRX3, WNT8A, EVA1B, IER5L, IRX5, HAS2, PCDH8, FOXA1, MSX2, NECAB3, APLNR, ANPEP, EPOP, LRRTM1, RIPPLY2, DACT1, GYPC, LEFTY2, ID1, TNP1, KCNA5, PTH1R, DLL1, NRTN, RASL10B, HES4, FAM89A, ADRA2C, ZNF703, HOXB1, HAND1, AMHR2, FABP7, SNAI2, FOXA2, SAMD11, TMEM88, DKK1, ID2, FOXC2, COL9A2, ARL4C, BMP4, TBXT, SLC39A5, FGF17, SLC16A11, CD1D, GAD1, S100A14, PGF, ETV2, IGF2, RHOU, FOLR1, HES7, SFRP5, KCNK17, WNT5A, CBLN1, FOXC1, DLX4, MSGN1, CLEC11A, IRX1, MFAP4, TBX3, FGF3, BGN, HOXA1, CFC1, MSX1, CNTFR, FOXF1

Column: 12864_2019_5550_MOESM5_ESM.xlsx-D1_vs_D4-Unnamed_5
Caption: comparison between each differentiation time-point and the preceding time-point, considering an overall FDR ≤ 0.0**5**  Polysome-bound vs. ribosome-free analysis. (XLSX 41 kb)
Genes (33): SMPDL3B, THY1, MT1X, ANXA1, NPPB, PIM2, TRIML2, TAGLN, SPIB, TIMP4, SERPINE1, TERF1, PARD6A, CFAP95, SCGB3A2, MT1H, KLK13, PLAU, MT2A, CH25H, VGF, SEMG1, PMAIP1, CCN1, NPY1R, FAM131B, ARC, SEPHS1, GRPR, SPP1, TFPI2, ADRA2A, TNFRSF12A

Column: 12864_2019_5550_MOESM5_ESM.xlsx-D4_vs_D9-FDR_0_05_logFC_2_RPKM_1
Caption: comparison between each differentiation time-point and the preceding time-point, considering an overall FDR ≤ 0.0**5**  Polysome-bound vs. ribosome-free analysis. (XLSX 41 kb)
Genes (102): RAB5IF, SHD, TSC22D3, VSTM2L, KRT16, SAMD10, FGF16, DLK1, TLE6, FGF8, WFIKKN1, BORCS6, PRR14, TRIM45, TRH, INAFM2, FRS3, TEAD3, TMEM198, LOXL1, ZNF219, DIPK1B, DDIT4, CBX4, FAM110A, RBM38, CEBPA, TSPAN15, PTH2, KCNA5, LGALS3, KAZALD1, HES4, PLN, MMP15, FBXW5, VIM, MXRA8, FAM3A, PHC2, THEM6, CRIP1, ROGDI, TPM2, PLAAT1, SMIM3, KCNJ11, LY6H, FDXR, SGCA, CREG1, RNF14, SMPD1, KLHDC8B, IRX2, LTBR, LYL1, EGFL7, GATA2, PLK3, PDLIM7, MAZ, HAPLN1, MIMS2, MTFR1L, RGS16, EFNA1, SLC25A34, IGF2, CLCNKB, NTF4, PKDCC, DUSP5, GATA5, TINAGL1, MAMDC4, ASB2, IDH2, ZNF205, SLC16A3, ASB12, HEY2, PARP3, DLX2, FN3K, GPX3, PNMT, FAM78A, GPR162, NHERF2, HLX, RNF208, CPNE2, MXRA7, GNRH2, SERPINF1, THRA, CBX8, ACTA1, PTP4A3, ERP27, DPP7

Column: 12864_2019_5550_MOESM5_ESM.xlsx-D4_vs_D9-Unnamed_1
Caption: comparison between each differentiation time-point and the preceding time-point, considering an overall FDR ≤ 0.0**5**  Polysome-bound vs. ribosome-free analysis. (XLSX 41 kb)
Genes (150): SLC47A1, ADAMTSL4, CACNG6, KLHL31, MFNG, NEBL, COL1A1, CPE, THBD, SVIL, NIPSNAP3B, DLL4, STARD5, CPEB4, MB, ADAM28, HCRT, SIRPA, LMOD1, FNIP2, CYP1B1, TRIM54, RNF207, NID2, TF, KCTD12, NEXN, A4GALT, PLOD2, S100A8, COX7A1, MEF2A, GBP4, HEG1, SULT1C4, TSPAN2, MYCT1, IGFBP5, ACVRL1, IFIT1, FGB, VASH1, SH3BGR, SC5D, RCSD1, MEF2C, GAS1, AFAP1L1, HCN4, EXTL1, SIX3, KCNA7, GATM, FOXG1, MYH7, DGKI, MYOCD, TTN, AK1, EFNB2, TIE1, TGFB2, GABRP, LUM, KDM6A, MLLT11, CMYA5, ADRB3, ATP6V1G2, TGM2, NEURL1B, PRSS23, FOXE3, KCNJ2, NRP2, GPD1, NOTCH4, VLDLR, HSPB1, ACTN2, BMP7, RHOBTB3, SFXN3, IGFBP7, TAL1, CCDC80, UNC45B, MICAL2, INTS6L, ACSL1, TBX5, SRL, PPP1R14C, RRAGD, MASP1, AGT, AARD, CAMK2A, MAP1A, TM4SF18, GIMAP6, NPPB, ABRA, C1QTNF4, BMP5, PPP1R12B, TLX1, TM4SF1, PKP2, CAP2, UNC5B, LY6K, RASSF4, FIBIN, TRIL, VTCN1, USP2, CDH5, NIPSNAP3A, WNT2, PDLIM5, SPNS2, APOA4, TECRL, CPEB2, COL3A1, RGS4, ATP1B2, POPDC1, SYNPO2L, SLC34A2, TNNC2, SCUBE3, FGG, EDNRA, ENG, CXCL14, AOC3, LCP1, PDK1, SPN, STAP2, GSTA1, PANX2, JPH2, AQP10, GPR183, EPAS1, HIPK3, PRRT4

Column: 12864_2019_5550_MOESM5_ESM.xlsx-D4_vs_D9-Unnamed_2
Caption: comparison between each differentiation time-point and the preceding time-point, considering an overall FDR ≤ 0.0**5**  Polysome-bound vs. ribosome-free analysis. (XLSX 41 kb)
Genes (161): ISL1, RBM24, SMYD1, PKIA, MYH6, SOST, CRIP2, DUSP26, CSRP3, LRRN4, LDB3, LMOD2, NPPA, PTGES, KRT7, DES, CITED4, STING1, NKX2-6, DNAJB2, DLX5, TYROBP, TMT1A, INKA1, CLDN9, TMEM100, SCARF1, HEY1, TPPP3, ACKR1, KCNIP2, PLVAP, CCDC69, AHSG, ACTA2, FCN3, TFAP2A, HSPB2, SOX18, COX4I2, TFPI2, GJA4, ANXA1, NKX3-1, ADPRHL1, SERTM2, FABP1, CDKN1A, CYP26C1, TP53INP2, NKX2-3, HRC, TRIM69, CYP1A1, DOK4, DACT3, HAND2, EMC10, HACD1, STOM, CD34, CKM, KLF2, PRR15, CNN1, SLC30A3, ESAM, PPP1R3C, NDRG2, SNTA1, XIRP1, PSAPL1, C11orf96, AFP, GDF2, FITM1, EDN1, CRYAB, F2RL2, CSRP1, OTX1, COXFA4L2, NOG, EEF1A2, SPEG, LRRC4, LGI4, ACTC1, CLDN5, ATP6V0E2, PPP1R1A, FBXL22, CRH, PTGES3L, TCIM, MYL4, DDIT4L, IGFBP3, ANKRD1, TRIM55, NR2F2, TNNI1, TGFBI, HSPB3, SMPX, SERPINA1, RRAD, LRRC10, GNG11, COX6A2, G0S2, FITM2, CD93, ATP1B1, TPM1, DEPP1, TNNT2, CREM, PYGM, CORO6, CASQ1, MYL9, ARHGDIB, MYBPC3, OSR1, TCAP, FABP3, CMTM5, SMTNL2, KCNH2, POPDC3, APOBEC2, APOC3, TACSTD2, SOX7, SLC25A4, ZNF503, GIMAP4, LMO2, ITGB1BP2, HOXB9, S1PR1, POPDC2, TNNC1, HOXB2, NKX2-5, ENO3, HSPB8, TAGLN, ZNF467, HSPB7, TNNI3, NPY, COL2A1, MAFB, MYL7, RBP4, MYL3, SOD3, TBX2, CLEC14A
